Source: Rummagene, which extracts columns of genes from supplementary tables. Genes are given as human symbols even where the study used another organism, and not in the table's order.

Genes (23): CDH3 KRT6C SNAI2 CDH1 VIM GATA3 ZEB2 SDHA CNN1 HPRT1 KRT6A KRT20 CD44 KRT5 KRT7 CYP2J2 FGFR3 ERBB2 KRT6B MFAP4 MYH11 ACTG2 ERBB3
Column: jitc-2019-000162supp002.xlsx-Tabelle1-Table_S1_Reference_Sequences_Nanostring_analysis_for_subtyping_CCC-EMN_cohort

Paper: PMC7253053
